Paper: PMC9712651
Gene lists read by software from the paper's tables and supplementary files (Rummagene). Names were converted to human gene symbols, whatever the organism studied; row order is not kept.

Column: 41598_2022_24801_MOESM2_ESM.docx-0-Gene
Caption: to note that one of the samples showed high similarity with OSCC (Supplementary Fig. **S1**)  Supplementary Tables
Genes (106): ABCG4 ADAP2 ALOX12 ALOX12B ALOXE3 ANXA9 APOE ARG1 ASPRV1 BAMBI BPIFC BST2 C5orf46 C6orf15 CA2 CALML5 CARD18 CDSN CEMIP CES1 CFAP251 CLDN17 CLDN23 CLDN7 CNTNAP2 COMP COX7A1 CPE CYP3A5 CYP4F12 DMKN DUSP14 E2F2 ERP27 ETNK2 FBN2 FETUB FLG HAL IFI27 IFI6 IGFL2 IL1B IL36G IL38 ISG15 KLK12 KPLCE KRT10 KRT15 KRT16 KRT17 KRT19 KRT31 KRT4 KRT75 KRT80 LCE1B LCE2B LCE3D LCN2 LIPG LY6G6C MAMDC2 MAOB MFAP5 MT1G MYO5A PAQR8 PDZK1IP1 PI3 PLA2G4D PNLIPRP3 PPARGC1A PRSS3 PTHLH PTN PTPRZ1 RDH12 RFTN1 RIMS3 RNASE7 ROR1 RPTN S100A12 S100A7 S100P SAMD5 SCIN SCNN1D SERPINB7 SH3GL3 SIAE SLC39A6 SPINK6 SPRR2D SPRR2G SUGCT TF THY1 TMEM45A TUBB3 UNC93A WFDC12 WFDC5 WNK4

Column: 41598_2022_24801_MOESM2_ESM.docx-1-Gene
Caption: to note that one of the samples showed high similarity with OSCC (Supplementary Fig. **S1**)  Supplementary Tables
Genes (327): ABCA12 ABCA8 ABI3BP ACTA1 ACTC1 ACTN2 ADH1B ADH1C ADIPOQ AIM2 ALOX12 ALOX12B AMPD1 ANGPTL1 ANK2 ANKRD1 ANLN ANO5 APOBEC3B APOBEC3G APOD APOL1 ARHGEF26 ASB5 ASPRV1 ATP2A1 AURKA BARX2 BPGM BST2 C12orf75 C16orf54 C7 CA2 CA3 CAB39L CAPN6 CASP1 CASP14 CASP4 CASP5 CASQ1 CASQ2 CCL18 CCL20 CCL5 CD2 CD274 CD38 CD79A CD80 CD86 CDC6 CDH3 CDK1 CDSN CEACAM7 CEP55 CFB CHRDL1 CILP CKM CKMT2 CKS2 CLCA4 CMPK2 CMYA5 CPA4 CRISP3 CRNN CRYAB CSAG3 CSRP3 CTLA4 CTSV CXCL1 CXCL10 CXCL11 CXCL13 CXCL8 CXCL9 DCT DDIAS DDX60 DDX60L DEPTOR DES DLK1 DLX3 DSC1 DTL DTX3L EGFL6 EIF2AK2 ENO3 EPSTI1 ERAP2 ETNK2 FABP3 FAM3B FGF10 FHL1 FLG FLG2 FLNC FMO2 FPR3 FREM2 FRZB FST GABRE GATM GBP1 GBP5 GDPD2 GLDC GNLY GPC3 GPD1 GPR15LG GPRC5B GPX3 GSTM5 GULP1 GXYLT2 GZMA GZMB GZMK HCAR3 HERC5 HORMAD1 HSPB6 ICOS IDO1 IFI30 IFI35 IFI44 IFI44L IFI6 IFIH1 IFIT1 IFIT2 IFIT3 IL12RB2 IL1A IL1B IL24 IL2RB IL36G IL36RN INHBA IRF1 ITGA3 ITK KLHDC7B KLHL41 KLK5 KLK6 KRT1 KRT10 KRT13 KRT16 KRT17 KRT23 KRT36 KRT4 KRT75 KRT76 KRTDAP KYNU LAMC2 LAMP3 LCE1B LCE2B LDB3 LDOC1 LIFR LMOD3 LRRC39 LRRN1 LTF LYN LYVE1 MAGEA3 MAL MAOB MB MELK MFAP4 MGP MGST1 MKI67 MMP1 MMP10 MMP12 MMP13 MMP3 MMP9 MOB3B MT1M MX1 MX2 MYBPC1 MYF6 MYH1 MYH11 MYH2 MYH7 MYL1 MYL11 MYL2 MYL3 MYO1B MYOM1 MYOT MYOZ1 MYOZ2 MYPN NDNF NEB NELL2 NFE2L3 NFIX NRAP OAS1 OAS2 OAS3 OGN OLR1 PADI2 PARP12 PARP14 PARP9 PAX9 PDGFD PDK4 PDLIM3 PEBP4 PI16 PI3 PIM2 PIP PLA2G7 PLAU PLIN4 PLN PODN PPARG PPARGC1A PPBP PPP1R3C PRKAA2 PRUNE2 PSMB9 PTGIS PTHLH PTPN22 PTPRZ1 PYGM RBP1 RBP4 RIGI RNASE7 RRAGD RSAD2 RYR1 S100A12 S100A7 S100A7A S100P SAMD9 SAMD9L SELL SERPINB7 SH3BGRL2 SKA3 SLAMF7 SLC28A3 SLC44A5 SLC6A14 SLCO1B3 SLN SMPX SMYD1 SNX10 SPINK6 SPP1 SPRR2G SPRR3 STAC3 STAT1 STATH SYNPO2 TAP1 TCEA3 TENM2 TGFBR3 TGM3 THBS4 TIGIT TMEM45A TMOD1 TMPRSS11B TNC TNFAIP3 TNNC1 TNNI1 TNNT1 TNNT3 TOP2A TPM2 TRDN TREM2 TRIM22 TSPAN7 TTN TXLNB TYRP1 UBD USP18 WFDC12 WFDC5 WIF1 XAF1 XDH XIRP2 ZBTB16

Column: 41598_2022_24801_MOESM2_ESM.docx-2-Gene
Caption: to note that one of the samples showed high similarity with OSCC (Supplementary Fig. **S1**)  Supplementary Tables
Genes (279): ABCA12 ABCA6 ABCA8 ABI3BP ACACB ACP3 ACTA1 ACTC1 ACTN2 ADAMDEC1 ADH1B ADH1C ADH7 ADIPOQ AIM2 ALDH1A1 ALDH3A1 ALOX12 AMPD1 ANGPTL1 ANK2 ANKRD1 ANLN ANO5 APOBEC2 APOD APOL1 AQP1 ARHGEF26 ASB5 ATP1A2 ATP2A1 AURKA BARX2 BNC1 BST2 C10orf71 C12orf75 CA3 CAB39L CAPN6 CASP14 CASQ1 CASQ2 CCL20 CCL5 CD274 CD36 CD80 CDC6 CDH3 CDK1 CDSN CEACAM7 CEP55 CHRDL1 CILP CKM CKMT2 CLCA4 CLU CMYA5 COL14A1 CRISP3 CRNN CRYAB CSRP3 CTSV CTTNBP2 CWH43 CXCL1 CXCL10 CXCL11 CXCL13 CXCL8 CXCL9 DCT DDX60 DDX60L DEPTOR DES DPT EEF1A2 EMCN ENDOU ENO3 EPB41L4A EPHX3 EPSTI1 ETNK2 FABP3 FABP4 FAM3B FCER1A FERMT1 FGF10 FHL1 FLNC FMO2 FRZB GATM GBP5 GGTA1 GNLY GPC3 GPD1 GPRC5B GPX3 GSTM5 GULP1 HLF HPGD HSPB6 IDO1 IFI27 IFI30 IFI44 IFI44L IFI6 IFIH1 IFIT1 IFIT2 IFIT3 IGF2BP2 IGFBP5 IGSF10 IL12RB2 IL1A IL1B IL24 IL36A IL36G INHBA ITGA3 KLHL41 KRT13 KRT17 KRT36 KRT4 KRT78 KYNU LAMC2 LDB3 LIFR LIMCH1 LMOD2 LMOD3 LPL LRRC39 LRRN1 LYVE1 MAL MAMDC2 MANSC1 MAOB MB MELK MFAP4 MGP MGST1 MLIP MMP1 MMP10 MMP11 MMP12 MMP13 MMP3 MMP7 MMP9 MMRN1 MUC15 MYBPC1 MYF6 MYH1 MYH11 MYH2 MYH7 MYL1 MYL11 MYL2 MYL3 MYO1B MYOM1 MYOT MYOZ1 MYOZ2 MYPN NDNF NEB NELL2 NRAP OAS2 OAS3 OCIAD2 OGN OLR1 PADI2 PARP12 PAX9 PBX1 PDGFD PDK4 PDLIM3 PEBP4 PI16 PI3 PLA2G2A PLA2G7 PLAU PLEK2 PLN PLP1 PODN POSTN PPARG PPARGC1A PPP1R3C PRELP PRKAA2 PRUNE2 PTGIS PTHLH PTPRZ1 PYGM RBP1 RBP4 RIGI RRAGD RSAD2 RYR1 S100A7A S100P SACK1A SERPINB11 SERPINE1 SGCG SH3BGRL2 SLC16A1 SLC28A3 SLC6A14 SLC7A2 SLCO1B3 SLN SMPX SMYD1 SORBS1 SPARCL1 SPINK7 SPP1 SPRR3 STAC3 STAT1 STATH SYNPO2 TBX15 TCEA3 TENM2 TGFBI TGFBR3 TGM3 THBS4 TMOD1 TMPRSS11B TNC TNNC1 TNNI1 TNNT1 TNNT3 TPM2 TPX2 TRDN TSPAN7 TTN TXLNB TYRP1 WIF1 XAF1 XDH XIRP2

Column: 41598_2022_24801_MOESM2_ESM.docx-3-Gene
Caption: to note that one of the samples showed high similarity with OSCC (Supplementary Fig. **S1**)  Supplementary Tables
Genes (35): ALOX12 ALOX12B ASPRV1 BST2 CA2 CDSN ETNK2 FLG IFI27 IFI6 IL1B IL36G KRT10 KRT16 KRT17 KRT4 KRT75 LCE1B LCE2B MAMDC2 MAOB PI3 PPARGC1A PTHLH PTPRZ1 RNASE7 S100A12 S100A7 S100P SERPINB7 SPINK6 SPRR2G TMEM45A WFDC12 WFDC5

Column: 41598_2022_24801_MOESM2_ESM.docx-7-Gene
Caption: to note that one of the samples showed high similarity with OSCC (Supplementary Fig. **S1**)  Supplementary Tables
Genes (135): ABCA12 ACE2 ADIPOR1 AKR1B10 ALDH3B2 ALOX12B ALOXE3 AOC1 APH1A ASPRV1 ATF6 AVPI1 BPIFC BRAT1 CARD6 CDA CDK7 CIB1 CITED2 CLDN17 CPS1 CST6 CXCR2 CYP4F22 DEFB1 DHRS1 DHRS9 DLX5 DMKN DSC1 DSG1 DSP DUOX1 DUSP14 DUSP18 EPHA4 ETHE1 FAM20B FIBCD1 FLG FLVCR2 GADD45A GFOD2 GJA1 GJB2 GJB6 HMOX1 HPSE HSPB1 HYAL1 IDE IDS IL22RA1 IL36G IL36RN IRAK2 IVL JUP KCNK6 KLHL18 KLK10 KLK14 KLK6 KLK7 KLK8 KRT1 KRTDAP LAD1 LCN2 LYPD5 LZTR1 MAEA MAFF MBOAT2 MED8 MOK MPZL3 MXD1 NLRX1 NME4 NRBP1 PDPK1 PELI1 PFKFB2 PGBD1 PGLYRP4 PHF3 PHKA2 PI3 PIP5K1C PKP1 PNLIPRP3 QSOX1 RAB9A RAPGEF4 RDH12 RNASE7 RNF39 ROCK2 RPTN RTN4R S100A12 S100A7 S100A9 SDR9C7 SERPINB3 SERPINB4 SERPINB7 SLC15A1 SLC25A29 SLC27A1 SLC5A1 SLC5A10 SLPI SPAG9 SPINK6 SPRR1B SPRR2G STRIP1 STYXL1 TAB1 TAF8 TCF7L1 TGM5 TMPRSS13 TP53INP2 TPRA1 TRIM45 TSG101 TUBB2A UBQLN2 ULBP2 VASN ZMYM3 ZSCAN31

Column: 41598_2022_24801_MOESM2_ESM.docx-8-Gene
Caption: to note that one of the samples showed high similarity with OSCC (Supplementary Fig. **S1**)  Supplementary Tables
Genes (31): ACE2 CDA CDK7 CDSN CPS1 CXCR2 DSP EPHA4 GADD45A GJA1 GJB2 GJB6 HMOX1 HPSE HSPB1 IDE IDS IVL OPLAH PI3 PIP5K1C RAB9A RAPGEF4 ROCK2 S100A12 SIRT5 SLC15A1 SLC5A1 SRPRB TSG101 TUBB2A
